Paper: PMC12421293
Source: Rummagene, which extracts columns of genes from supplementary tables. Genes are given as human symbols even where the study used another organism, and not in the table's order.

Column: AJCO-21-566.nxml-TABLE_1-Gene
Genes (9): CDCA4 CDCA7 TP53 CDCA8 CDCA3 CDCA2 CDCA5 BRCA1 GAPDH
